Paper: PMC4433475
Gene lists read by software from the paper's tables and supplementary files (Rummagene). Names were converted to human gene symbols, whatever the organism studied; row order is not kept.

Column: v1.xml-Table_5-Closest_genea_b
Genes (26): ABHD2 ACMSD AGMO ANKRD26 ANKRD6 ASNS BCAT1 C10orf67 CDKAL1 CNPY1 DERL1 FOXL2 GLIS3 IKZF2 MTHFD1L POLDIP3 PTF1A RMI1 SCN9A SIRPA ST6GALNAC3 TBXAS1 TENM2 WDR11 ZFPM2 ZMAT4
